Paper: PMC7233644
Gene lists read by software from the paper's tables and supplementary files (Rummagene). Names were converted to human gene symbols, whatever the organism studied; row order is not kept.

Column: ACTA-90-75.nxml--Gene
Caption: of ANOS1 and GNRHR in hypogonadotropic hypogonadism was discovered, 28 other associated-genes have emerged (**Table 3**)  Genes associated with hypogonadotropic hypogonadismHH13HH15HH18HH4HH7HH11HH17HH16HH22HH20HH12HH2HH5HH9HH6HH14HH24HH10HH19HH8HH23HH3HH21HH1 (KS)WS2EHHKS
Genes (29): FSHB PROK2 LHB ANOS1 FGFR1 GNRH1 KISS1 TACR3 AXL SEMA3E CHD7 SOX10 TAC3 SPRY4 PROKR2 SEMA3A FGF8 DUSP6 CCDC141 NSMF WDR11 KISS1R IL17RD SRA1 GNRHR FEZF1 HS6ST1 FGF17 FLRT3

Column: ACTA-90-75.nxml--OMIM_phenotype
Genes (22): FSHB FLRT3 NSMF FGFR1 SPRY4 PROKR2 WDR11 LHB TACR3 HS6ST1 FEZF1 FGF17 TAC3 IL17RD KISS1R SOX10 DUSP6 GNRHR PROK2 SEMA3A CHD7 FGF8
